Source: Rummagene, which extracts columns of genes from supplementary tables. Genes are given as human symbols even where the study used another organism, and not in the table's order.

Genes (2159): ALYREF, ASNS, MCMBP, FASTKD4, HAGH, ELAVL1, AAAS, PHF6, IDH3B, PPP1R12A, SERPINB6, RPS3A, NCBP1, PFKL, NDUFV1, PPIH, TMED1, PCDH15, NCAPD3, GLOD4, TXLNA, MARCKS, KRI1, EDC4, EMD, MSN, RPSA, NUBP2, RPL18A, CTNNB1, PABPC4, NOLC1, SEC23A, YKT6, RPS28, NUBP1, CPOX, GSTK1, RNH1, COTL1, IMMT, IMP4, EXOSC8, HTATSF1, SLC27A4, MMS19, GALM, FASN, SNU13, PCNP, TKT, BYSL, SRPRB, EIF3H, PIN4, DIDO1, GDI1, SORD, NOM1, EBNA1BP2, KLC1, SMARCA5, ARL3, SERPINC1, JUN, MTHFD2, SSU72, COX17, BCLAF1, XRN2, MYBBP1A, YWHAQ, EXOSC3, NKRF, DLST, NIT2, TOP2A, PEBP1, CNPY2, HDGF, CRYZ, PSMD11, CHLSN, MT-CO2, NSF, ACAD9, MKI67, PGK1, EIF3I, DHRS7, JAGN1, MCM5, MCM4, CBS, SF3B2, TMEM43, ABRAXAS2, SMC3, NTMT1, TIMM8B, NUP50, PSIP1, CDC42, CAPN2, TNPO1, HEXB, ZC3H11A, EPS15L1, MRPS35, DSN1, CDC5L, THOC6, CAPZA2, ANP32A, CCAR2, PRPF31, SRP54, EMC2, USP5, TALDO1, ADRM1, SUPT5H, HSPH1, EEF2, SLC16A1, NUP155, EEF1D, DHX9, IARS1, HSD17B10, HDHD5, SEC11A, ENY2, SNX6, PRPS2, ATP12A, COPG2, AP2B1, PRPF40A, GSN, ARPC2, DEK, PSMB1, COPZ1, PPA2, IST1, EXOSC6, BCS1L, GSTP1, DFFA, GCSH, NCAPG, PCMT1, RANGAP1, TRIP13, TRNT1, THOC3, GFUS, QTRT1, BTF3L4, PDCD10, WBP11, DDX42, COQ8A, NAA25, ATP5F1D, LYPLA1, LONP1, DNMT1, PITPNB, HNRNPDL, STRBP, MRPL37, RPL23A, TTC9C, CANX, GCC2, GSPT2, OSBPL9, WDR44, PGRMC2, THOC1, MRPL10, RTCA, H1-3, TARS1, NOSIP, AP2S1, AK4, NONO, BSG, GTPBP10, PRRC1, RAB35, RBM22, ISY1, MYO1B, STMN1, PARK7, CHMP4A, RAD21, RAB21, PPA1, MRPS34, MBNL1, GMPS, DNTTIP2, MCM6, ELOB, ILK, RFC5, C1QBP, RNASEH2C, NASP, IGBP1, MTPN, BRIX1, GFPT1, NAXE, RPA2, RECQL, H2AC21, PDAP1, CCT2, TIMM9, ZFR, UBQLN4, ALDH1B1, GLUL, ENAH, SMC1A, RFC4, CCT5, NDUFA13, NELFE, CTNNBL1, UBA6, DDAH1, ACO2, RPL32, RNF138, COG3, HPRT1, ADAR, MAP4, TIMM10, TRIAP1, PGAM5, RPL11, CUL1, TYMS, DHFR, EPB41, PSMD10, CCNB1, TCERG1, RPS11, HMGB2, ATP6V1C1, EIF3G, ERH, POGZ, TRAFD1, NOP56, ATP5PB, DDOST, DDB1, CPVL, HNRNPK, ESYT1, KHDRBS1, PCLAF, OXSR1, PPME1, ENSA, TMEM263, EPRS1, HNRNPUL1, OGT, GRB2, SCPEP1, RAB8A, TRMT10C, LACTB2, DYNC1LI1, SEC61G, LYRM7, ZC3HAV1L, AIMP2, CCT7, SRSF3, RPS12, SEC24C, GTF3C1, ANXA7, ITPA, DPF2, NOB1, GMPPA, THRAP3, U2AF1, NUP85, MCM7, ARHGDIA, VPS4B, TMPO, YWHAB, MRPL2, UMPS, CLTA, UBE2S, CNOT9, PKM, CORO1C, CALR, CWC27, DAD1, UTS2, HNRNPL, APOB, DECR1, GTPBP1, NDUFS6, RAE1, KYAT3, PPP5C, RPL24, CRTAP, DHX15, LARS1, LARP4B, CDV3, ACAA2, MYH10, NR2C2AP, TRIR, MRPS2, GET4, COX5A, SFPQ, CLPTM1, DR1, HINT2, DSG2, RRBP1, MARCKSL1, ARPC1A, LIG3, EPB41L3, AP1G1, LTV1, RPL12, DAP3, SRP14, SIN3A, RPS19, SGTA, ABCD3, PDCD6, HDDC3, RFC3, UBFD1, LUC7L2, TUBB2A, PCNA, CLUH, STX7, SRSF11, NDUFA7, ISOC1, SMNDC1, CAB39, PARP2, RCC2, DOCK7, LANCL1, CYCS, GABPA, DIMT1, CHMP5, GPATCH4, SMARCAD1, LIG1, PSMC3, NCDN, TXNDC17, RPL10, TUBB, GTF3C4, CBX1, PFDN5, DTD1, GSTM3, FIP1L1, IDI1, PSAP, STAT3, DCTN4, ADISSP, PSMA3, HDGFL2, PYCR3, PDHA1, PAK2, LSM1, RANBP3, EIF1B, TRAP1, MESD, MRPS28, SUCLG1, NOC2L, CAD, RPL22L1, RBBP7, GANAB, PFKP, ALDH7A1, HSD17B12, PPP6R3, CUL2, HIBADH, COX7C, STIP1, FH, XTBD1, ADD1, CA2, STT3B, CUTA, STAT1, TFG, SHMT2, DHX16, DCXR, AHNAK, SDHB, SRP19, H1-4, RELA, FTSJ3, HSPB1, COIL, RNPEP, TXNRD2, ZNF24, KPNA2, CLTC, COXFA4, TIA1, USP14, SRSF4, SPTBN1, EIF4H, DDX21, DCP1A, FHL1, GTF2F1, LDHB, RACK1, SNRPE, FAHD1, ATP5IF1, SMC4, CAP1, MAGED2, CSTF2T, RFC2, HSPD1, PKN2, LASP1, HTT, NUP88, FAU, GLYR1, RRP9, PPIB, PRKCSH, NDUFB10, IPO8, HDDC2, TRIM33, COPG1, FAM162A, PEPD, RTN4, BZW2, H1-10, IVD, EIF4B, DCAF8, ATP5PF, TMED5, BUB3, RCC1, DDX18, TSPO, TRIM4, AASS, VDAC3, MDC1, MXRA7, APPL1, CEPT1, PRKAR2A, IFT27, CLTB, HSPBP1, DHCR7, NLE1, ARFIP1, YARS1, EIF4G1, UQCRC2, HDAC2, PES1, PUM3, DYNLT1, XRCC6, HMGCS1, G3BP2, CDC45, GORASP2, CSNK2A2, LRRC59, GEMIN6, VRK1, MMAB, OCLN, TMSB4X, ACTR1A, YRDC, NLN, FBXL16, HMGA2, CKB, EIF1AD, TCOF1, PPP6C, CHMP4B, RANGRF, PTGES2, COPS7B, ALDH9A1, GSTO1, ZC3HAV1, EIF3K, UBE2M, RAB7A, RRAS2, YTHDF1, HSP90AB1, CD2AP, EIF2B3, LSM6, ETF1, MSH2, UGDH, TBC1D15, SLC25A3, XPOT, CUL4B, RPL35, S100A13, IFT25, EIF2B1, MRM3, UTP3, NFYA, NDUFAB1, PCYOX1, SNF8, CCAR1, MYL6, CAND1, HYOU1, H1-2, HNRNPD, NAA50, ETFB, LYAR, RPL36, CBR1, UPF3B, GEMIN4, TECR, CHCHD3, MRPL47, TPP2, EIF4A3, ZNRD2, RPL31, IBA57, TBL3, GMPPB, FANCD2, PGM2, FTO, SUZ12, SPCS2, HACL2, RRP15, LRRFIP1, ACTR3, MPI, TUBB2B, PRKAG1, ANXA5, SRRM1, PC, TMED10, TRPM7, CLASP2, COPS4, MPHOSPH8, PSMB6, KIF5B, PPP4R2, PNPT1, TWF1, PSME3IP1, LCP1, DTYMK, PUF60, CHORDC1, RNASET2, DKC1, UBE2L3, TBCB, DNPH1, LMNB1, SF3B1, SCAMP3, PRPF38B, DSTN, PPIL4, ARIH1, MRI1, PPID, IRF2BP2, MAT2A, RPS16, ACIN1, SUGP1, RPS7, SPAG9, ATP5MK, ATP5PO, NDUFA6, PACSIN2, OLA1, RBM39, SUMO1, USP19, ACSL3, GPD1L, DPYSL2, ANP32E, NOL11, RARS1, TMEM41B, PDLIM5, DNAJA3, HNRNPH3, GNS, HMGN2, CPSF3, PYCR1, WDR77, UHRF1, VAT1, PPP1R7, MRPS22, CARHSP1, HSP90AA1, TPP1, LARP7, RPS9, UTP15, ARPC5, POLR2L, EIF3J, MTCH2, HNRNPC, AMOT, GNG12, SCO1, MCCC2, ATIC, CLPP, PRPF19, PRMT1, PPP1R8, SNRPA1, POLR2E, NUP93, DDX5, RBM12, DCPH1, FEN1, SART1, LMF2, WBP2, RPS24, GINS3, ERLIN2, FMR1, PAPSS1, PSMC5, ATP5MG, EIF2B4, YWHAG, EEF1B2, VPS25, ARL1, MRPS31, CNN3, GCN1, MACROH2A2, TARS2, BCAP31, HMGN1, PPP1CA, NUDC, RFT1, KCTD12, MRPL4, SAAL1, VPS4A, DPCD, RPS27L, ILF3, STUB1, RPRD1B, POR, THOC5, NUCLEOLIN, KPNA6, DIAPH1, MCTS1, PDCD5, CCT4, PGP, BAX, CIRBP, MAPK1IP1L, RUVBL1, UFM1, FLNB, PSMG1, AP3B1, HGH1, IDH2, NOP14, TBCA, UFC1, POU2F1, SLIRP, GTF2I, CKAP2, RAB1A, WDR3, PTGES3, RPL35A, H4C1, ARF4, PBRM1, MDH2, PAK1, ALDOA, NXF1, PSMA6, PDCL3, NPM3, NSFL1C, ACO1, TPM4, GLA, GTF2F2, SERF2, PRDX1, MRPL11, DYNLRB1, CLINT1, SSRP1, KGD4, SYAP1, PSMB5, TOMM7, ETFDH, CUL5, U2SURP, UQCR10, SEPHS1, TMED2, MRPL45, PRKDC, HSPA4, ARHGAP17, HSPA14, DUT, PIR, RDH11, AARS2, ATP2A2, CNP, SMARCA1, ATXN2L, PMVK, CMTR1, ABRACL, EXOSC1, RPS6, TTC1, SAFB2, SSBP1, RBBP4, SRSF1, DENR, ASPH, MTHFD1L, RPL9, UNC45A, MRTO4, NOP58, TPD52L2, DAZAP1, WDR43, NARS1, PUS7, RPS20, DDX47, MRPL9, SYNCRIP, TIMM44, RAB13, FKBP8, FKBP10, ARID3B, DDX20, RPL28, GNL1, AHSA1, VAMP7, PFN1, PYCR2, SF3B3, PSMA4, NVL, RRP1, PNP, ASH2L, PSMD8, ATP1B3, USO1, RPF2, KHSRP, HMGB3, DDX54, OSBPL8, LAMP2, PDLIM1, ERP44, SLTM, SSB, DDX1, HMGA1, RRS1, FNTA, PLEC, GINM1, WARS1, MRPS18B, METAP1, CPNE1, NDUFS3, ATL3, PTPN11, UBA3, PDE12, NUP107, FDX1, RCL1, RPL38, EIF2A, VPS35, ATG16L1, RHEB, GRSF1, BZW1, SNRPB2, SUCLG2, SFN, HSBP1, LPCAT1, GART, OSTC, DHPS, SMARCE1, ANP32B, CLNS1A, HELLS, TRA2B, CRK, TIMM8A, PPP4C, CTH, ADSS2, LETM1, GATAD2A, SUMF2, HADHA, NUP43, MRFAP1, ATP6V0A1, POLDIP2, POLD2, COX6C, COX7A2, AGK, FERMT2, APRT, UTP14A, CNOT2, SLAIN1, RBM26, SPART, IDE, STOML2, PPP1CC, DDX39B, ATP6V1A, FLOT2, UBA5, RLIG1, NDFIP1, STAU1, LIN28B, BOLA2, PABPN1, SERBP1, RAD23B, PRPF3, NBN, NAP1L1, HINT1, POLD1, TP53, STX12, MTA2, DCUN1D5, ALDH1A2, POLR2B, MRPL14, GCLM, CCT8, TMED9, PFDN2, PHPT1, TOMM20, PBDC1, ARFGAP1, RPS8, AIP, SNX1, SF3A1, PAICS, LARS2, EML4, AAMP, JPT1, SKIC3, ACACA, EIF2S1, SCARB2, PTBP1, CHAF1A, SEC22B, PGD, SLC7A5, TCP1, SSR1, EFTUD2, EIF6, YLPM1, CSE1L, EIF1, FAF2, PCBP1, DLAT, RSRC2, NCBP3, KTN1, RPA3, RPL37A, CAPRIN1, PPIF, AKR7A2, VDAC2, CLPX, MDH1, RBM14, RBM8A, UROD, NAA15, RDX, RPS29, CDK2, PSMD6, TRMT1, IMPA1, SNAP29, RNF2, PAFAH1B2, DNAAF5, NUP35, HP1BP3, TPI1, PFN2, RPL8, RALY, KPNB1, CDH2, GGH, POLR2H, MPST, CHD4, SNRNP200, MAT2B, RCN1, FIS1, DNAJA1, HNRNPA0, EIF4E, TPD52L1, MEPCE, SNAP23, TBL2, TXN2, MAPRE1, RPP30, NIF3L1, ECH1, YIPF5, LARP4, FBL, AK2, H1-0, MRPL55, TRIM23, PSMB7, BPNT1, EIF4A2, CPT2, GEMIN7, EIF5B, ATP6V1G1, SEC13, ACTG1, RNMT, RAB3GAP1, P4HB, NUP37, GSS, ACTR2, C1orf35, FKBP5, DPY30, IRGQ, HGS, LSM14A, BRD2, TNPO3, CTBP2, KIF2A, SNRPD3, STXBP3, SKIC8, KARS1, TCEA1, PRPF8, IQGAP1, SRSF9, TPR, ILF2, PPIL1, RPL10A, KRR1, ARHGEF2, SSNA1, ADH5, CSTF2, APMAP, HACD3, EBP, ARL6IP5, SDE2, PSMC2, CNDP2, MAP2K1, FUBP1, EHD4, THUMPD1, DDX39A, CCDC43, RPL7A, HK2, TWF2, CPSF1, PDHX, HYPK, AASDHPPT, G6PD, ADGB, PGRMC1, SART3, GLO1, TXNDC5, DNAJC2, EIF3M, GLB1, GNB1, SH3GLB1, SNX12, ATP6V1H, PTRH2, LSM4, NDUFA9, DBN1, IDH1, GRWD1, SRP9, UCHL3, XAB2, ACP1, PSAT1, RPL13, SFXN1, SAR1A, RPL29, MRPL38, LMAN2, GATD3, ETHE1, HMOX2, PNN, NDUFA8, TRIM24, MRPS7, SEC61B, FAIM, RRM1, TUBA1C, FUNDC2, LAP3, CROCC, NUDT5, PSMB2, MYDGF, PSMC6, PFDN6, ACAA1, USP10, PDCD4, PPP2R5D, PFAS, RPN1, BDH2, PTPA, SAFB, SDF2L1, DCAF1, PSMA5, AP2M1, PPIG, RAB14, RANBP9, ANAPC7, CKAP5, EIF4A1, BMS1, RPS2, CALU, CTPS1, NUP98, EDF1, CACYBP, WDR33, ARFGAP2, NAA10, INTS13, DRAP1, UGGT1, SRI, ALCAM, PSME2, TTLL12, KHDC4, FBLL1, USP15, CWC22, PSMC1, NSUN2, SUPT4H1, RAC1, HSPA8, VIM, PSMD12, DSP, DIABLO, RPS14, COPS5, UBLCP1, CRKL, FSCN1, PSMF1, MRPS9, RPS23, PPIA, UQCRH, NUP54, ZRANB2, WDR36, WDR6, IPO7, IPO4, RBM10, CZIB, QRICH1, DNASE2, ZPR1, ZNF598, UTP25, DDX6, HNRNPR, PSMD13, CTSD, RPL18, NDUFA2, RPL34, PFKM, HSPA9, MRPL22, PCBP2, ACTN1, EXOSC4, IGF2BP1, POLE3, MTAP, PPP2R2A, TRAPPC3, PDXK, CDC73, CDC23, CBX5, UBXN1, ZNF706, AP3S1, KDM1A, ZMPSTE24, MIF, PELP1, PUM1, ENOPH1, IDH3A, CHTOP, SREK1, CYB5A, RBM3, LMNB2, NSA2, CHD1L, SEC63, CLIC1, ECHS1, PSMG4, SURF4, CSRP2, TOMM40, PFDN1, ARCN1, PLIN3, RPS21, PURA, DNAJC7, H2BC26, TOMM70, NOL9, CUL3, NUB1, FUBP3, NHERF1, RPS5, NANS, DCTN2, HCFC1, GPS1, PDS5B, COLGALT1, PDIA4, NDUFB3, SLC1A5, DHX36, SURF6, CDK9, CIAO1, AKR1A1, PQBP1, CPSF6, DBI, CHERP, STRAP, SDCBP, ACOT7, TUBB8, SON, TOP1, BTF3, SLC35A4, HNRNPH1, ANXA6, SNX2, IPO9, LSM5, RAB2A, GOT1, YWHAE, QKI, YBX1, VPS26A, MACROH2A1, AIMP1, UBQLN2, FDPS, MRPL48, SASH1, TP53BP1, RPL21, HUWE1, ECI2, AKR1B1, MYEF2, FLNA, TXLNG, SF3A3, PTK7, NDUFV2, DHX30, RPS13, GTF3C5, ADSL, MFAP1, RPLP1, AHCY, HSPA4L, ENO1, EIF4EBP2, NME1, DDX56, MAPRE2, SNX5, UBA1, SUB1, PBK, RPL27, UCHL5, HEATR3, CIP2A, NCAPH, SBDS, MRE11, YTHDC1, GLRX3, TARDBP, SUPT6H, ADNP, PREP, FLII, LUC7L, TSR1, CBR3, DNAJA2, XPNPEP1, PDCD6IP, EPB41L2, RPS15, POLR1C, FUS, WDR4, SETD3, RTRAF, HIGD1A, CENPV, NUP205, CBX3, PSMD9, ELP1, HNRNPAB, NHP2, ZNF326, MRPL39, VCP, PSMD2, TSFM, HCCS, TFRC, ABCE1, NCKAP1, METAP2, AP3D1, NDUFAF3, CADM1, RRP1B, PARP1, CDC37, IDH3G, RBBP5, COX4I1, RPN2, AHCTF1, PITRM1, ACLY, EIF2S2, AKAP12, HNRNPA3, S100A11, TMOD3, SNX27, RNPS1, AP3M1, POLR1D, RPS4X, NPAS3, TIMCC, EIF3B, CCDC124, CAT, TBCE, CISD2, CTDSPL2, VAPA, RGS10, PTCD3, RNASEH2B, SMARCB1, PPP1R14B, DUSP3, SNCA, TUFM, CSTF3, HADH, NAT10, RPL3, CEP170, CA8, RAB5C, MTCH1, MBD3, EIF3F, TFAM, MAP7, CARM1, TIAL1, YARS2, IARS2, PRP4K, PNPO, GMPR2, EXOSC2, RAN, CAPZA1, THOC2, RCN2, USP7, MT-ATP6, NDUFAF2, DNAJC21, TSG101, CNOT1, COPS3, SAP18, CD99, ATP6V0D1, OTUB1, CHRAC1, ATXN10, TOMM5, NOP2, PDIA6, CFL1, DCAF13, TMEM109, PSPH, TPT1, PSMD3, IRS4, COA6, EPHX1, SNRNP70, ACAT2, ANXA11, MRPL49, COPA, EWSR1, CHAF1B, TIPRL, ARL6IP4, UBAP2L, SLC25A1, SF1, EZR, RPL30, UAP1, PRDX2, NPC2, LAMTOR1, SKP1, IPO11, FARSA, ERP29, DDX23, HDLBP, COA4, AP2A2, CFDP1, TIMM50, SARNP, BID, CTTN, REEP5, RAD50, VPS29, DPH5, PMPCB, HEATR1, SDHA, NDUFB4, DNAJC8, PIN1, PDCD11, ERO1A, XRCC5, UQCRC1, TUBB3, CCDC97, PMPCA, GPHN, ABCF2, CAPN1, SCP2, CLPB, TRABD, ABHD10, PRIM2, GBA3, SEC61A1, C19orf53, EXOSC9, IPO5, PPT1, TIGAR, PAFAH1B1, FANCI, VAMP3, SRM, DDX50, USP39, PA2G4, TMX1, AFDN, RPL19, NUP62, ATP1A1, APEX1, SUGT1, DNM1L, MAD1L1, DIS3, UBA2, ATG3, AARS1, DBNL, IMPDH2, CKAP4, SNW1, NT5DC1, RPAP3, MYH9, RPL15, SUCLA2, HADHB, YY1, CHCHD4, MSH6, ATP5F1A, CARS1, RSL1D1, ECHDC1, GSK3A, MAPK15, HAX1, STMN2, THUMPD3, PDLIM7, BUD31, RIDA, MRPL40, SRP68, JUP, LSM12, BLVRA, PSMD1, RPL22, SF3B4, CCT6A, ZNF207, PSMB4, MRPL12, SEC23B, MCM3, SLK, MRPL43, WDR82, PSMD7, BANF1, CAPZB, SERPINH1, DARS1, ACADM, ACTB, GAR1, RBM28, PRPF4, PSPC1, GEMIN5, PPM1F, NDUFA5, SEH1L, SOD1, ACAT1, UBE2V2, SCRIB, ARF5, PSMG3, LSM8, UBR4, LRRC40, DARS2, NDRG1, AK1, GSPT1, MRPL3, CAST, UBL4A, COPS6, SH3GL1, NCAPG2, EXOSC7, VBP1, CTNND1, CSTF1, DNM2, APIP, LSM3, RSU1, TMEM33, ZC3H15, ALDOC, TSLIG3B, SEC24B, GRPEL1, HSPA5, UTP18, HMGN5, HNRNPU, HNRNPF, EEF1G, RPLP2, HDAC1, NDUFS1, ZCCHC8, NUCKS1, PLS3, ACOT13, RNASEH2A, SCFD1, UQCRQ, SNRNP40, RBX1, CCT3, EIF2B2, UCHL1, SNAPIN, PGM1, BLMH, SPCS3, ARMCX3, GPN1, NAE1, RANBP2, OSTF1, U2AF2, PPM1G, PRDX4, NAPA, CNIH4, RPL23, ABCF1, BAG2, ZYX, RBM12B, MTHFD1, VTA1, AGPS, PELO, ATP5F1B, FKBP3, PSMA2, RO60, NDRG3, CYRIB, TSLIG3A, SNRPC, UPF1, SLC3A2, COX6B1, IGF2BP3, CFL2, PDS5A, ARHGAP1, TBC1D4, GAMT, IK, DNAJC9, THOP1, CIAO2B, GNPNAT1, LZIC, EXOSC10, H3C15, SRSF7, ECSIT, NUP153, PSMD4, VCL, CDK4, MGST2, NMD3, NCOA5, UBTF, RANBP1, API5, RBM15, FLYWCH2, PDYN, RPL26, SNRPD1, NUP133, NMT1, FARSB, TES, BCAS2, WASHC5, CTSA, RBM17, CD81, NIFK, HSD17B4, LDHA, LRPPRC, TTC4, RPL14, GCDH, HOOK1, VPS45, PSMA1, NOL7, GSTM2, WTAP, SPTAN1, DCTPP1, ACBD3, PRRC2A, CTNNA1, CYB5B, WDR12, AP1B1, NUDT21, LMAN1, CSTB, GTF3C3, GPI, NUDT1, XPO5, YBX3, DRG2, CCDC51, WDR18, TACO1, RAVER1, SLC4A1AP, FAM120A, ISYNA1, VARS1, ARPC3, LSM2, MOGS, NPEPPS, BAZ1B, NOC4L, NDUFS2, NUCB1, NUFIP2, CIAPIN1, ESD, PSME3, CDO1, TAF15, COPB2, POLR3E, PGLS, YWHAZ, PRDX3, IMPDH1, SH3BGRL, ALDH18A1, RPS25, NELFA, C8orf33, MRPS23, ZC3H14, XPO1, PPAT, RPL27A, TSPAN6, COPE, TSN, COPB1, LUC7L3, RAB10, GMNN, TPD52, ARIH2, RPL5, PRKAR1A, GLMN, CAPNS1, WDR26, NACA, NNT, TOP2B, LTA4H, TRA2A, RRM2, TOM1, TCF25, QNG1, ETFA, MOV10, PLOD2, TOMM22, GLRX5, TMSB10, CHMP1A, NT5DC2, TXNL4A, UBE2I, NDUFB9, DYNC1I2, GNAS, NCAPD2, EIF4G2, LMNA, RBM25, DDX27, OCIAD1, MCM2, MMGT1, MACROD1, TOMM34, CDK5, CELF1, ATOX1, NDUFA10, TEX10, MATR3, SAMHD1, SLC25A5, RPS15A, DPM3, PEX19, IGF2BP2, HEBP2, G3BP1, GET3, CGGBP1, MANF, TUBB6, LARP1, GCLC, NUP210, VASP, UBE2K, CPSF2, GGCT, SF3A2, NAMPT, CSK, KATNAL2, VDAC1, DDX46, RAP2C, ME2, LRRC47, EMG1, GOT2, UBE2G2, PRDX6, RPL4, GDI2, EIF3E, NIPSNAP1, POLR2D, YTHDF2, RPRD1A, MAPK1, CYB5R3, DDI2, NUMA1, MAD2L1, PAFAH1B3, JMJD6, GAPDH, HECTD1, HAT1, CTBP1, RPS18, NAALADL1, SNRPA, DDX17, HIBCH, MRPL15, SLC25A24, SSR4, BCCIP, CWC15, PSMG2, GFM1, FXR2, UBQLN1, SUPT16H, TXN, CYP51A1, SMARCC1, RAP1B, GATAD2B, NAP1L4, ATP5F1C, HIKESHI, PFDN4, HBS1L, DRG1, UBE2O, STT3A, SEC31A, PRKAA2, GINS2, SRSF2, RIOK1, ATP5ME, TLN1, DBR1, CPSF7, TXNRD1, ADCK2, SNRPD2, HK1, SLC25A13, RB1, POLR2A, ALDH5A1, HNRNPH2, BOP1, CPNE3, NDUFS8, HM13, RPL7L1, SCML2, ELAC2, SPR, GTPBP4, SNRPF, ROMO1, APEH, VKORC1, AIFM1, PRMT5, RPS3, MAPK14, RPL7, ACTN4, MRPS25, TXNDC12, WDR1, PDXP, SCRN1, SF3B5, ANKFY1, SNX3, SLC25A11, UBE2Q1, SACM1L, SAE1, DNAJB1, EIF4EBP1, GLS, MTREX, PSMB3, CHMP2B, PRRC2C, SSR3, MRPL23, CDKN2A, DERA, DYNC1H1, COPS8, GUK1, WDR5, UBE2T, EDC3, RPA1, PUS1, PRCC, MYG1, SYMPK, TAGLN2, SF3B6, PDIA3, POLR3D, TRIM28, CCDC47, NSDHL, OSBP, WDR74, DPP3, RUVBL2, NUDCD2, SMC2, PRPF6, PHF5A, BAIAP2L1, MRPL57, CWF19L1, TMEM258, AFG3L2, UBXN7, SRRM2, SRP72, PPP2R1A, CD63, CSDE1, XRCC1, CFAP298, MAGT1, ACTL6A, PRDX5, PYM1, DLD, RAD23A, RAP1GDS1, GRHPR, TMCO1, HNRNPM, EIF3D, PTBP2, AKAP8L, BLVRB, COPS2, NUTF2, AGL, FABP5, MYLK, CCDC6, POLDIP3, LAGE3, EIF3L, NDUFA12, TRMT112, PTBP3, NOP10, CALD1, YWHAH, AKAP1, POLR3C, ATP5PD, MCRIP1, SRSF6, KPNA3, TXNL1, PHGDH, CMPK1, SMU1, UBE2C, ART4, MAP2K2, NOL6, COL17A1, EIF5, PRPSAP2, DHX37, COX5B, PSMC4, RPL6, CS, CLIC4, KIF11, NTPCR, LAMTOR5, RPS17, MRPL44, PPP1CB, PGM3, RTTN, PDHB, RTCB, EIF3A, OSGEP, UGP2, HMBS, ELOC, SRRT, PSME1, GNL3, OPA1, IWS1, NPM1, TIMM13, MTX2, RRP12, SLC7A1, MAP2K4, HNRNPA2B1, LIMA1, LBR, PYGL, SRPK1, TOR1AIP1, PHB1, ZNHIT2, PTMA, KPNA1, FKBP4, PHB2, HSP90B1, ZW10, OAT, ALDH2, PSMD14, SND1
Column: LSA-2021-01359_TableS2.xlsx-3_SH-SY5Y_IN_WT_vs_KO_original-Gene_names

Genes (1249): TCOF1, AIMP2, ME2, PDCD5, HNRNPU, RPL13, VAPA, PSMC5, MOV10, PFAS, RPL4, C1QBP, RPL34, DDX21, NPC2, EIF3D, NUMA1, SNX2, HNRNPH2, COPG1, HPRT1, FLOT2, CAPZA1, NT5DC1, ERLIN2, RBM14, UBE2I, BAZ1B, COPS2, SF3A2, ACTN4, STRAP, RBM3, CRYZ, TUBB8, TOMM70, PFKM, UMPS, VDAC3, COPB2, NOLC1, GMPS, ZC3H15, CHERP, RPS20, UBE2O, IARS1, PARK7, SMARCA5, MANF, ACTN1, CHMP5, SRSF6, LMNB1, EIF3J, EEF1D, PNP, IDI1, PRDX3, PPAT, OSBP, U2AF1, NDUFS1, MPST, CAP1, TSLIG3A, GLOD4, BYSL, NCAPG, GTF2I, DDB1, PNN, ABCF1, MCTS1, PPP5C, GFM1, LARS1, CCT3, SERBP1, MTCH2, NCBP1, FARSA, AP3B1, CSE1L, SBDS, PSMA6, RPS16, RANBP2, DHX15, NDUFB10, LONP1, HNRNPA3, ELAVL1, PSMB7, RANBP1, HNRNPUL1, RUVBL2, UNC45A, SRP19, FKBP3, HNRNPM, PCDH15, LDHA, RPL36, MKI67, NPM1, ANXA5, AP1G1, RCC1, RBM8A, NNT, RAN, DKC1, CALD1, TOMM40, SF3B3, NAXE, PSMD7, MRPL3, MYBBP1A, HMGCS1, RPL21, WDR1, CCAR1, RPS12, PFDN2, HDHD5, AKR1B1, TMEM33, ERO1A, PITPNB, IMMT, DNAJA2, ETFA, RPS14, WDR12, GSTP1, RPS15A, SLC16A1, MAPK1, UBA3, GORASP2, SRP14, TRMT10C, NUCLEOLIN, VPS35, LDHB, RPS3, TCP1, RPLP1, CDC5L, ATP5MG, THOC6, ARF4, TMEM263, RPL6, KIF5B, IDH3A, PPIB, WDR18, SF3B5, PSMC1, UBE2K, CCAR2, BPNT1, EDF1, EPRS1, POLR2B, CLUH, NONO, EPHX1, CTNNBL1, PDIA6, ABCE1, ATP5F1A, ABRACL, EEF1B2, LSM3, TCEA1, EXOSC6, ALYREF, VTA1, STAU1, GANAB, VDAC1, THRAP3, SND1, GLO1, APEX1, LRRFIP1, NCKAP1, SRP72, DNAJC7, MTREX, NXF1, CYB5R3, VAT1, MCM2, GRB2, PDXK, PFN1, UBQLN2, GAPDH, CCT6A, EIF4E, RPN2, EIF2A, METAP2, EIF4G1, ADSL, NSDHL, EMD, RNH1, ATP1A1, MTHFD2, CBX5, LRPPRC, CAND1, PPA2, G3BP1, SRSF4, HSPD1, TBCA, SACM1L, GATAD2B, BANF1, PSAP, PPIH, TARS1, PPP1CB, DHX9, YWHAZ, DNMT1, CANX, HSPA8, SEC61A1, CHMP4B, SRSF2, CUL4B, FARSB, CTBP2, MRPS22, PABPN1, XPOT, PITRM1, PPME1, CCDC47, PSMC3, TEX10, STOML2, EIF4B, ACOT7, RPL18A, PRDX1, NSA2, SPTBN1, POLD1, EFTUD2, TRIP13, EIF3L, NSFL1C, TIPRL, FLNB, RPL30, G3BP2, WDR36, UCHL3, CSTF2, FAF2, SNRPD1, SRSF3, SEC23A, PSME3, CSNK2A2, RPL19, CAPNS1, ABHD10, HNRNPH1, NDUFAB1, CDC42, DDX39A, EWSR1, RPS6, CHD4, RALY, PIN1, RPS17, DUT, ATOX1, API5, HK1, VCL, PPA1, XPO5, MRTO4, IFT25, PLS3, KARS1, RPL7, RPS28, TXNDC17, TPR, ACO1, ACTG1, VPS29, CAPZB, CD99, GDI2, UCHL5, TXNRD2, GSTO1, ATXN10, COX17, UBE2L3, WDR26, SRRM2, UROD, BUB3, USP10, VRK1, DIAPH1, TKT, LRRC40, HMGA1, CKB, GAR1, NUP155, PEBP1, VIM, ESD, PCBP1, MTHFD1L, CSDE1, ATP6V1G1, GNL3, PPIA, RRM1, OLA1, DNAJB1, ACTR3, CPOX, DHX30, RACK1, PSMD8, AIMP1, RPS5, SARNP, YARS1, HMGN5, PYCR2, RAC1, PRRC2C, NDUFV2, TP53, PPP6R3, MAT2A, EMG1, NPM3, EIF1, CCT8, TXNRD1, COPE, KCTD12, IPO4, RPL10, NSF, SUCLA2, UBQLN1, PSMA2, GPI, AGPS, NUCKS1, SERPINH1, RPS11, DENR, SAMHD1, TFG, SMC4, TIMM50, CDK5, ARPC2, RPL22L1, COPS6, RAB8A, PLIN3, PSMC2, PGRMC1, DCTN2, HEATR3, PGM3, YWHAQ, DBI, PSMD14, MSN, CEP170, TFAM, AGL, RPS21, SGTA, WBP11, GOT1, RPL15, LSM2, SUPT5H, PPP2R1A, CHCHD3, SRRM1, BRIX1, PRPF4, CCT4, RBM28, SNRPA1, RPL35A, PREP, DRG1, RFC5, LARP1, RPS4X, COPA, PEX19, NASP, PCNA, SEC13, PSMB3, MSH6, ATP2A2, SCP2, ACO2, ALDH2, NCAPD2, CCT2, TARDBP, SSRP1, FDPS, EIF5B, LARP4B, CFL2, GTPBP4, PGK1, ABCF2, CCNB1, PSME1, NAE1, AKR7A2, TMCO1, CAPZA2, ARHGDIA, MAP4, ATP5ME, CARHSP1, RAB5C, HSP90AB1, PHB2, CPNE3, DBNL, HNRNPA2B1, AMOT, TMX1, NIFK, TMPO, COPS5, LETM1, UTP18, CUL3, BDH2, CTSD, PDE12, DSTN, ACLY, PPIF, ACTB, CALR, STIP1, ATP5PB, RAB1A, IRS4, HNRNPDL, MESD, PRDX6, MCM3, USP5, CSTB, PRKDC, PDAP1, FBL, POLDIP3, TSFM, DNAJC8, LTA4H, RAE1, UBA2, HNRNPH3, RPL24, FHL1, FSCN1, MACROH2A1, RPA2, PDCD10, AKR1A1, TOMM34, HSPH1, ANXA7, PSMC6, COPS3, CLIC4, COPB1, MRPS7, DHFR, DARS1, SNX3, ISOC1, MYH9, HUWE1, OXSR1, PABPC4, TOMM5, CORO1C, NUP133, PPID, PSMD2, HNRNPF, LAP3, ACADM, PIN4, ARL3, AK2, LACTB2, RPS27L, PSAT1, PDLIM1, SOD1, GSPT1, MRPS34, DLD, PRKAR2A, BOLA2, KHDRBS1, HNRNPK, ADSS2, STUB1, MCM5, GRPEL1, MCM7, RPL5, RPL18, HADHB, NAA15, GPS1, TRIM28, NTPCR, NAT10, TRMT112, SEC31A, SUB1, HNRNPL, FABP5, NANS, EIF6, MRPL12, DYNC1H1, TIMCC, TXNDC5, RPA1, SLC25A3, RRP12, PRPF8, SF3A3, PSMA4, PSMD13, RPS15, ACIN1, POLR2E, IGF2BP2, SUCLG1, SCRN1, PSMB1, MDH2, MTHFD1, RANGAP1, ATP5F1C, RPS3A, UQCRC2, IARS2, AIP, XPO1, CLINT1, SF3B6, BRD2, NUTF2, CLPB, RBX1, ENSA, TUBB3, HADH, TUBA1C, PDHA1, CLIC1, HMGB3, HADHA, LCP1, CSK, PES1, CS, CARM1, GRWD1, PMPCA, ADH5, HBS1L, CPSF7, SRP9, ELAC2, SRSF9, MATR3, ILF2, BLVRB, GSTK1, GCN1, ANP32A, RCC2, ATP1B3, CKAP4, FUBP1, PFN2, SF3B4, SNRNP70, HSPA4, PCMT1, PUM1, OSGEP, MAT2B, PSIP1, TSR1, KLC1, EIF3M, SAR1A, GCLM, JPT1, RPS7, EIF3A, NAA50, PDIA3, CRKL, CMTR1, DDX39B, RPL26, RPS25, NDUFS6, YWHAE, CALU, PFDN6, NUP205, TNPO1, KHSRP, EIF3H, NUP54, EPB41L2, BMS1, PPP2R2A, MARCKS, RPL38, SMC1A, USP7, COPS4, FEN1, IMPDH2, RUVBL1, CD2AP, DYNC1I2, DSG2, BTF3L4, RPL3, ZNF207, MPI, ACP1, BCCIP, RPL14, RPS2, SUMO1, RANBP3, NDUFA12, NMT1, SNX1, PCNP, UQCRC1, FH, HMGN2, IDH1, ERH, TSN, TUFM, PGD, PKM, ACAT1, HNRNPD, CTNNB1, NUDT21, PACSIN2, DCXR, RPS23, HDAC2, TLN1, UBE2M, ZMPSTE24, SRRT, CCT7, CTH, DDX1, DDX46, HCFC1, CKAP5, HMGB2, H1-2, EIF2B1, SNRNP200, RNPS1, BCLAF1, CTBP1, DCPH1, HDDC2, ERP44, TXN, SLC25A1, RPL7A, EIF3G, RPL11, ALDH7A1, RPL27A, AARS1, PDHB, ECI2, PSMB2, PDCD4, SRSF7, RPS19, PSMD12, PTRH2, LUC7L2, PSPC1, PSME3IP1, PDIA4, PRPF19, RPL8, ANP32B, PGRMC2, RSL1D1, FASN, ACTR2, RRM2, IMPA1, MRPL15, SSBP1, NCAPH, CGGBP1, GART, NHERF1, KTN1, HNRNPA0, PSMB4, MAD2L1, HSD17B4, BZW2, CFL1, RPL35, H1-10, EIF2S1, EIF4A1, TMED2, LIG3, XRCC1, XRN2, MRPS9, TPT1, ADD1, MYH10, PRDX2, SPTAN1, PSMC4, RNPEP, NUP50, UGGT1, TAGLN2, CTNNA1, TWF1, ABCD3, DARS2, YWHAB, GNB1, PYGL, RPL23, QRICH1, CARS1, RDX, SF3B1, RBM17, SRI, COX4I1, FKBP4, FKBP10, VARS1, SDHA, DLST, LSM12, UBA6, KPNA3, PTBP1, PRMT5, YBX1, ASNS, HGS, EIF5, ENO1, CBS, SYNCRIP, MCM6, CISD2, SYMPK, PSMD3, RPL23A, NACA, SLC1A5, RAD23B, RRP9, ADAR, CAD, COX5B, MCM4, ATP5PD, MT-CO2, PPP1R7, RBM39, NKRF, PSMB5, SF3A1, CHORDC1, NIPSNAP1, CIAPIN1, SLIRP, CLTA, FXR2, ZYX, AK1, ZC3H14, RPL31, NUDT5, CFDP1, KPNA2, ARL6IP4, SUCLG2, MRI1, RBBP4, ZNRD2, PTMA, SRSF11, PAFAH1B2, SMNDC1, IQGAP1, RPL28, ALDH18A1, CELF1, SUGT1, MCCC2, HSPA5, HAT1, GLA, RRP1, SKP1, HYOU1, HDGFL2, YTHDF2, GLRX3, TCERG1, GINS3, MRPS35, APMAP, ACTR1A, APEH, CCT5, PMPCB, AIFM1, ANXA11, MAPRE1, PPP1CA, UBXN7, TIMM9, HMGN1, ARFIP1, WDR77, DTYMK, IFT27, RPN1, VPS26A, RTCB, TP53BP1, NOP56, WDR82, RPL9, DCTPP1, ALDOA, DDX42, MTAP, ENAH, TFRC, SRP68, GGCT, EIF3E, SF3B2, TPD52, EXOSC4, SRSF1, RPL32, RAB2A, SAE1, COX5A, CSTF3, THUMPD1, PSMA5, ECH1, SAFB, IGF2BP1, NAP1L1, SCRIB, SRM, AHCY, AP2B1, CMPK1, IPO5, RBM15, PRKCSH, G6PD, HSD17B12, ANP32E, TIMM13, H4C1, GTPBP1, SEC24C, TAF15, MRE11, MARCKSL1, RPL22, FLNA, AHSA1, SNRNP40, PSMD4, MSH2, TUBB2B, VCP, NUDC, PKN2, DAZAP1, PSMA3, PUF60, RARS1, HTATSF1, LRRC47, EIF4G2, ZRANB2, PRPF6, PTGES3, COA6, SERPINB6, HSP90B1, ZNF326, EPS15L1, TBCE, TTLL12, ACTL6A, CTTN, CDKN2A, IDH3B, PARP1, SLC25A13, CLASP2, PRRC2A, GSTM3, RPA3, FMR1, U2AF2, XRCC5, DNM2, DNAJA1, WDR5, COX6B1, UBA1, TALDO1, H3C15, MYL6, TUBB, LUC7L3, FIS1, HSP90AA1, SNX6, LSM4, SSB, CDV3, TPD52L2, USO1, ETFB, FUS, TOP2A, LRRC59, ECHS1, RPL29, ALDH1B1, GDI1, SFXN1, EIF4H, HNRNPR, ARCN1, FAHD1, PHGDH, BZW1, EIF3F, DDI2, SRP54, PRDX4, RPS8, PSMD6, PCBP2, MTPN, FUBP3, SNX12, PFDN5, SNRPD3, PAICS, AP1B1, THOC3, RPL12, CCDC124, NUP35, IGF2BP3, RPS13, ACSL3, TMED10, PGM1, SNRPF, IPO7, NPEPPS, VPS4A, PHB1, SNRPA, NDUFA9, SNW1, PRDX5, PGP, PDLIM5, EEF1G, CAPRIN1, UBFD1, UFM1, ETF1, CTPS1, USP39, TIMM44, TRA2B, NOP2, YWHAG, SEC22B, ITPA, PSMA1, BSG, KPNA6, ELOC, EIF4A3, NAMPT, VDAC2, COTL1, ATP5F1B, CNDP2, USP14, RBM26, TBCB, PRPF3, PSMD1, IPO9, DDX17, NOC2L, HSPA4L, ATXN2L, EIF4EBP1, PRMT1, XRCC6, WARS1, TPI1, RPS24, LMNB2, P4HB, RBBP7, RBM12, SNX5, DDX6, IDH2, SF1, ACAT2, HDAC1, RPL10A, SAP18, RRP15, SH3GL1, RAVER1, SMU1, RAB10, DNM1L, TPM4, HSPA9, DLAT, MDH1, STT3A, SCFD1, COA4, DBN1, CPSF6, HINT1, ALDH9A1, DDX5, ATP6V1A, ILF3, SMC3, YWHAH, AHCTF1, SNU13, ANXA6, NME1, ERP29, GSTM2, PAFAH1B1, PSMD11, NDUFA8, WDR44, SMARCC1, NARS1, BLMH, RAD50, EDC4, HP1BP3, RPS18, DYNLRB1, DEK, BAX, TRAP1, DYNC1LI1, EBNA1BP2, FANCI, STMN1, RFC3, RPL37A, CBR1, GRHPR, SLC7A1, PDCD6, CBX3, SNRPD2, MACROH2A2, PA2G4, SON, SPAG9, PHF6, CPNE1, SMC2, TMED9, SLC3A2, TOP1, PUS1, NUP88, SLC25A5, EEF2, TBC1D15, MAP2K2, PYCR1, ATP5PO, BCAP31, SHMT2, DIS3, UPF1, NSUN2, S100A13, NAP1L4, DDOST, EIF2S2, CYCS, ATP5PF, HSD17B10, SRPRB, HACD3, KPNB1, SLC25A11, TOP2B, UBAP2L, RPS9, LAMTOR5, PPM1G, RPSA, PRPF40A, RPL27, OTUB1, KYAT3, CTNND1, NDUFS8, RTRAF, ARF5, ELOB, LMNA, SART3, SNRPB2, EIF3B, RBM10, CDC37, BTF3, HNRNPAB, PSMD10, SUPT16H, NUP93, MDC1, EBP, H1-0, PDCD6IP, UCHL1, LYAR, EIF3I, ATIC, PSMB6, CA2, EZR, RPRD1A, OAT, DDX18, COXFA4, ZC3HAV1, HMGA2, UFC1, PGAM5, PRPF31, APRT, HDLBP, SFPQ, CACYBP, NOP58, RAB7A, NDUFA5, RCN1, AASDHPPT, CNN3, AGK, CLTC, UHRF1, RPLP2, UAP1, TOMM22, NAA10, HDGF
Column: LSA-2021-01359_TableS2.xlsx-4_SH-SY5Y_IN_WT_vs_KO_Stats-Gene_names

Paper: PMC9481933 (part 1 of 5)
